Source: Rummagene, which extracts columns of genes from supplementary tables. Genes are given as human symbols even where the study used another organism, and not in the table's order.

Genes (6): ULK1, ROCK2, TREM2, DCX, E2F1, PLCE1
Column: CN-20-1450.nxml--Unnamed_4
Caption: **3**  Prion Disease Micro RNAs and possible targetsTREM2E2F1TLR/IL1-R, CFH, IRAK-1ROCK2MAPK1/ERK2 and MAPK3/ERK1DCXPLCE1ULK1Neurotrophin receptor-mediated MAPK/ERK pathwayIL-8, VEGF

Paper: PMC9881087
